Paper: PMC6759365
Gene lists read by software from the paper's tables and supplementary files (Rummagene). Names were converted to human gene symbols, whatever the organism studied; row order is not kept.

Column: v1.xml-Table_1-gene
Genes (7): CHEK2, FOXP1, ASXL1, DNMT3A, NFE2, TET2, JAK2
